Paper: PMC8364015
Gene lists read by software from the paper's tables and supplementary files (Rummagene). Names were converted to human gene symbols, whatever the organism studied; row order is not kept.

Column: 13567_2021_976_MOESM1_ESM.docx-0-Gene
Caption: and SOX9, Paneth cells (LYZ) enteroendocrine cells (CGA), goblet cells (MUC2), and tuft cells (DCKL**1**)  Additional file 1. Table of primer pairs. Primer details and optimized qPCR conditions
Genes (11): CGA, DCLK1, EPCAM, LGR5, LYZ, MUC2, PCNA, SOX9, TLR2, TLR5, TSLP
